Gene lists read by software from the paper's tables and supplementary files (Rummagene). Names were converted to human gene symbols, whatever the organism studied; row order is not kept.

Genes (25): CD9, EGLN1, PDK4, AMOTL2, GPR107, COPA, TIMP3, CCNL1, MBNL1, COA8, CCNI, ASAH1, TM4SF1, YWHAZ, SNRK, THBD, FMO2, ALDH1A1, DCN, ROBO4, DAB2, VPS35, TACC1, MAOA, SPARCL1
Column: 1465-9921-7-1.nxml--Gene
Caption: in transcripts upregulated in IPAH was cloned and colonies were isolated. PCR products from **1**  Summary of upregulated genes in IPAH showing gene abbreviation, accession number, location of SSH cDNA clone sequence on gene transcript, encoded protein name and chromosomal localisationExtracellular ProteinsAMOTL2SPARCL1DCNTIMP3FLJ23191Membrane ProteinsROBO4THBDCD9TM4SF1GPR107NuclearEGLN1TACC1MBNL1CCNICCNL1NPIPCytoplasmicYWHAZDAB2COPAVPS35C14orf153EnzymesFMO2SNRKASAH1PDK4ALDH1A1MAOA

Paper: PMC1351173
